Paper: PMC6770395
Gene lists read by software from the paper's tables and supplementary files (Rummagene). Names were converted to human gene symbols, whatever the organism studied; row order is not kept.

Column: cancers-11-01249.nxml--Gene
Caption: normalized to 18S as an endogenous control. The primer sequences used are listed in **Table 1**  Primer sequences used for PCRGLUT1GLUT3LDHAPKM2PDK1HK218sPGC1aPDP2CytCGLS1GLS2ASCT2
Genes (10): SLC2A3 SLC2A1 PDP2 PDK1 GLS2 HK2 SLC1A5 GLS PKM LDHA
